Paper: PMC13672367
Source: Rummagene, which extracts columns of genes from supplementary tables. Genes are given as human symbols even where the study used another organism, and not in the table's order.

Column: 43856_2026_1701_MOESM6_ESM.xlsx-Fig_3f_DIA-MS-GENE_ID
Genes (20): HBA2, VWA8, TAGLN2, SELENBP1, WFDC2, MB, PPBP, LRG1, HAGH, CILP, COTL1, SDC1, SAA1, MUC1, SH3BP2, POSTN, KIF20B, NAGLU, PFN1, SERPINA3

Column: 43856_2026_1701_MOESM6_ESM.xlsx-Fig_3f_PEA-GENE_ID
Genes (20): LEO1, BCAT1, MUC16, SNED1, LTA4H, CLEC4G, TFRC, TREH, CXCL3, DAPP1, CIT, GLRX, MB, KRT19, CASP8, NCF2, CEACAM5, CLIP2, NEXN, MMP7

Column: 43856_2026_1701_MOESM6_ESM.xlsx-Fig_3g-Unnamed_1
Genes (19): SMNDC1, CEACAM5, CXCL3, MMP7, SNED1, CASP8, TFRC, ITGAL, SDC1, MB, CIT, LTA4H, CXCL5, CLIP2, NCF2, GLRX, MUC16, KRT19, TREH

Column: 43856_2026_1701_MOESM6_ESM.xlsx-Fig_3g-Unnamed_7
Genes (20): TAGLN2, DDTL, LRG1, HBA2, PPBP, PFN1, SDC1, GPLD1, SELENBP1, MB, CILP, ALDH1A1, HBD, ACTB, WFDC2, NAGLU, POSTN, MUC1, SPARC, COTL1

Column: 43856_2026_1701_MOESM7_ESM.xlsx-Fig_4a-PG_Genes
Genes (47): EPB41L5, TCN1, HAGH, MMP9, LXN, SPINK1, KIT, C1R, PPBP, GLO1, C9, SPARC, TFRC, SDC1, ADAMTSL4, CEACAM5, LRG1, CFHR5, ALDH1A1, ICAM1, C3, CILP, PECAM1, WFDC2, LCP1, MB, KIF20B, CNTN3, VWF, P4HB, PDCD6, THBS2, PF4, LBP, MUC16, ITGAL, LCN2, TREH, PDIA3, POSTN, SERPINA3, THOP1, FGL1, MBL2, SLA2, LTA4H, SNED1

Column: 43856_2026_1701_MOESM7_ESM.xlsx-Fig_4d-Node; 43856_2026_1701_MOESM16_ESM.xlsx-EV_Fig_6c-Unnamed_0
Genes (24): S100A8, DDTL, TAGLN2, HBA2, COTL1, SERPINA3, MB, SDC1, PFN1, NAGLU, WFDC2, HBD, CILP, GPLD1, SELENBP1, THBS2, POSTN, ACTB, ALDH1A1, MUC1, LRG1, SPARC, PF4, PPBP

Column: 43856_2026_1701_MOESM7_ESM.xlsx-Fig_4e-Node
Genes (17): NEXN, MUC16, CIT, GLRX, CEACAM5, CXCL3, KRT19, SMNDC1, CXCL5, SNED1, LTA4H, NCF2, CASP8, CLIP2, SDC1, MMP7, MB

Column: 43856_2026_1701_MOESM8_ESM.xlsx-Fig_5b-GENE_ID
Genes (42): C9, SLA2, THBS2, LRG1, CILP, CFHR5, PDCD6, GLO1, SERPINA3, LCP1, LXN, WFDC2, MB, TFRC, FGL1, THOP1, CEACAM5, LBP, PF4, MMP9, EPB41L5, LCN2, VWF, HAGH, C1R, KIT, MBL2, POSTN, SPINK1, PPBP, P4HB, TCN1, MUC16, C3, LTA4H, SPARC, ICAM1, PECAM1, CNTN3, ITGAL, ALDH1A1, PDIA3

Column: 43856_2026_1701_MOESM8_ESM.xlsx-Fig_5c-GENE_ID; 43856_2026_1701_MOESM17_ESM.xlsx-EV_Fig_7d-GENE_ID; 43856_2026_1701_MOESM19_ESM.xlsx-HRF_202411051625_Supp_Fig_4-GENE_ID; 43856_2026_1701_MOESM24_ESM.xlsx-Sequence_key-Entrez_Gene_Name
Genes (100): SH3BGRL2, ALDH1A1, CILP, GSTM5, GBP2, CEACAM5, THBS1, ACTA1, PSMB5, YWHAZ, VWF, CXCL3, CKM, LXN, PPBP, ADAM12, SAA1, GLO1, MUC16, THBS2, PFN1, C9, MAPK13, DAPP1, SELENBP1, KRT19, CFHR5, STXBP3, SPARC, TIA1, C3, ITGAL, COTL1, FKBP1B, MBL2, SERPINA3, ALDOC, TPM4, S100A9, PTS, MMP9, TCN1, HBB, GRP, LEO1, WDR1, TFRC, HDAC9, NUDT2, CA13, PSMA6, ITGB5, LCP1, NAGLU, MMP7, C1R, THOP1, LRG1, PDIA3, ACTN3, KIT, ELAVL4, PSME2, NIF3L1, MUC1, SMNDC1, RRM2, P4HB, S100A8, PDCD6, PSIP1, TAGLN2, MMP12, POSTN, GPLD1, LBP, CNTN3, AP4M1, SPINK1, GLRX, SLA2, UFD1, ICAM1, HAGH, CDKN2D, NCF2, MB, LCN2, CRP, LTA4H, DDI2, WFDC2, CDCP1, CIT, EPB41L5, FGL1, PF4, PECAM1, CASP8, HBD

Column: 43856_2026_1701_MOESM8_ESM.xlsx-Fig_5e_loadings-GENE_ID
Genes (18): MMP9, POSTN, CFHR5, ALDH1A1, MB, VWF, PPBP, LBP, MBL2, FGL1, HAGH, TFRC, PF4, CNTN3, WFDC2, LCN2, KIT, C9

Column: 43856_2026_1701_MOESM14_ESM.xlsx-EV_Fig_4c_and_4d-PG_Genes
Genes (31): HAGH, KRT19, ITGAL, MB, CXCL3, NCF2, DAPP1, MUC1, SDC1, DDI2, NAGLU, GLRX, TAGLN2, HBD, PFN1, NEXN, LRG1, PPBP, MUC16, TREH, WFDC2, CEACAM5, SELENBP1, SAA1, SERPINA3, POSTN, CILP, LTA4H, MMP7, HBA2, TFRC

Column: 43856_2026_1701_MOESM16_ESM.xlsx-EV_Fig_6d-Unnamed_0
Genes (20): CLIP2, SDC1, NEXN, CEACAM5, MMP7, GORASP2, CIT, KRT19, SMNDC1, SNED1, MB, CXCL5, NCF2, TFRC, CXCL3, CASP8, TREH, MUC16, LTA4H, GLRX

Column: 43856_2026_1701_MOESM17_ESM.xlsx-EV_Fig_5e_PEA_0_4_loadings-GENE_ID
Genes (25): PSME2, MMP7, LBP, MB, LTA4H, PSIP1, SLA2, CFHR5, FKBP1B, UFD1, MMP12, DDI2, PF4, TIA1, GLO1, FGL1, MUC16, C3, DAPP1, CDKN2D, CA13, CXCL3, NUDT2, TCN1, TFRC

Column: 43856_2026_1701_MOESM17_ESM.xlsx-EV_Fig_5e_DIA-MS_0_4_loadings-GENE_ID
Genes (25): LCN2, CNTN3, SAA1, THBS1, MB, WFDC2, TAGLN2, CKM, PDIA3, S100A9, ALDH1A1, KIT, POSTN, PFN1, CRP, MBL2, S100A8, FGL1, C9, YWHAZ, VWF, TPM4, HAGH, MMP9, PPBP

Column: 43856_2026_1701_MOESM21_ESM.xlsx-DIA-MS-Node_1
Genes (23): SPARC, COTL1, PFN1, CILP, THBS2, HBD, HBA2, SELENBP1, TAGLN2, DDTL, S100A8, SDC1, LRG1, GPLD1, PF4, ACTB, NAGLU, ALDH1A1, PPBP, WFDC2, MUC1, POSTN, MB

Column: 43856_2026_1701_MOESM21_ESM.xlsx-DIA-MS-Node_2
Genes (23): NAGLU, ACTB, DDTL, TAGLN2, GPLD1, COTL1, SPARC, LRG1, PFN1, PPBP, SDC1, CILP, ALDH1A1, S100A8, SELENBP1, MUC1, HBD, WFDC2, PF4, HBA2, THBS2, SERPINA3, POSTN

Column: 43856_2026_1701_MOESM21_ESM.xlsx-PEA-Node_1
Genes (19): MB, GLRX, CASP8, KRT19, CXCL5, MMP7, MUC16, TREH, NEXN, LTA4H, CIT, SNED1, SDC1, CXCL3, SMNDC1, CEACAM5, CLIP2, NCF2, TFRC

Column: 43856_2026_1701_MOESM21_ESM.xlsx-PEA-Node_2
Genes (18): SDC1, TFRC, GLRX, CASP8, GORASP2, KRT19, CXCL5, SNED1, MUC16, CEACAM5, TREH, CLIP2, MB, LTA4H, CXCL3, CIT, NEXN, SMNDC1
